Gene lists read by software from the paper's tables and supplementary files (Rummagene). Names were converted to human gene symbols, whatever the organism studied; row order is not kept.

Genes (31): ESR1, EGFR, CREB1, PIK3R1, JUN, STAT5A, PRKACA, NFKB1, STAT5B, FOXO3, MAPK11, AKT1, HRAS, STAT1, MAPK8, STAT3, RELA, MTOR, MAPK9, PRKACB, HSPA8, EP300, MAPK10, JAK1, MAPK1, FOS, SRC, MAPK14, PRKACG, MAPK3, PIK3CA
Column: Table_1.xlsx-Table_S4-Gene
Caption: Click here for additional data file

Genes (688): NCOA3, LAMB1, CRIPTO, PSEN2, SUMO1, FXR1, BIN1, AGO1, PTPN11, RAB5C, CUL3, ERBB2, SFN, GAB1, CBLB, NFATC3, RASA1, EZR, ACTA2, CUL1, BIRC5, HCK, NFKBIA, RELA, TLN1, SDC2, GSN, MET, TAB1, TNFRSF1B, SERPINE1, EP300, RAF1, KRAS, CAPZA1, PSMA2, NGF, ARRB2, YWHAH, TGFBR1, FGFR1, IRF2, ROBO1, ITGA1, GJA1, CD14, JAK2, DVL3, PSMA6, PPP3R1, SMAD2, COL1A2, NOS3, MAPK6, PPP2R2A, EGFR, EGR1, PLG, TRIM25, NOTCH2, SOX2, ACTR2, CTNND1, MEF2C, WASL, SHH, RAB11A, MAP2K1, COPS5, KAT5, STAT2, DAXX, SMAD4, PRKAB2, QSOX1, SP1, RUNX1, UBA52, TRAF2, ITGB1, PSMB4, PSMD2, MAP2K2, NOTCH3, CAP1, TSC2, MARK3, PRKAA1, NCK2, PSMB8, PIK3R2, PTPN6, PRKACB, FGB, LYN, STAT1, VCAM1, CDKN2A, PDPK1, SORT1, KIT, OGT, GRB2, LEFTY2, PIAS1, IFNG, IKZF1, PIAS3, AGO3, B2M, NCOA2, HGF, STAT3, BCL6, CSNK2A1, PSMC4, AURKB, VCL, CASP3, FN1, SYK, ITGA4, SOS1, DNAJC3, WNT1, IL2, CDKN1A, CARM1, RPS6KA1, CAMK2D, IRS2, PSMD1, GNG2, ETS1, PKN1, PTPN1, ACAA1, TOLLIP, HSPA1A, CSNK1D, ORM2, SQSTM1, YWHAG, PLCG1, PSMD14, DNAJC6, NTRK1, HSPA5, PSMA4, CCND3, SOCS3, WWTR1, NRAS, PPP1CC, PRKAB1, CDC42, HSPA8, IL2RA, TRAF6, HLA-DRA, ARNT, ITGA6, CREM, PROC, SOCS1, SMARCD3, RB1, KDM7A, PPP3CB, CCT3, BTK, BECN1, PSMD6, FGF1, NOS1, TLR4, CALM1, CEBPB, STAT4, CAMK2A, TP53, RPTOR, WDR5, KSR1, MAP3K5, GP1BA, SKP1, RIPK1, AKT3, AKT2, FOXP3, CCT6A, NOS2, CDK5R1, RUVBL1, PDGFB, PGR, IL6ST, ILK, BCL9, CDC5L, CAMK2G, CCT5, HSPA2, PRKCB, SYT1, MAP2K7, HLA-DRB1, ISG15, MAPK13, NR3C1, LMNA, MAP2K6, APCS, FGFR2, GAB2, MAP3K7, LMO4, IGF2R, ANXA2, PSMA5, ACTG1, CSF2, CD40, WASF1, DNAJA3, COL3A1, CCNA2, IKBKG, CEP290, PSMB1, SNAI1, IL1B, IRS1, ILF2, TSC1, ACTA1, IRF9, YAP1, UBE2I, STAT6, FOXA1, RPS27A, MAP2K3, CREB1, PSMA3, CBL, HSPA4, IRF4, BCL2L11, RPS6KB1, YES1, RXRB, IGFBP3, KDR, PEBP1, TLE3, CDKN1B, CCT8, PRKACA, PRKCZ, MAF, PAK1, IFNAR1, SLC2A4, BAX, IRF7, IGF1, NANOG, ATF4, TUBB, SMARCB1, HMOX2, IRF5, PRKAG1, SP100, CDC20, SRC, JUNB, PRKAA2, EPS15, TCP1, PRKAG2, APOA1, SMAD7, SPP1, APOA2, CASP8, PSMB2, SMAD1, AGO2, ABL1, SH3GL2, MAPK8, GNB5, CDK2, NCSTN, PSMB3, ACTB, NCOR2, AKAP9, IGF1R, TGFB2, SPI1, GSK3B, PPP2R5E, PTPN2, CCT2, PRKD1, RXRA, CNKSR1, MAPK1, MMP2, CLTC, MAP3K1, TRIM24, NCOR1, PELP1, OCRL, CCND2, CCT7, FYN, ELK1, MYD88, PRKCA, CTNNB1, SND1, PARK7, MAPKAPK2, IRF1, INSR, ZAP70, GATA1, ANGPT1, IKBKB, ERBB3, TIMP1, DVL1, CAMK4, CFL1, MEF2A, STAM2, LRP2, KPNA2, CCND1, SIRT1, CTTN, CAMK2B, TNRC6C, PSMC6, RANBP2, FOS, MAPK3, VWF, LY96, HDAC2, UBQLN2, RIPK2, YWHAB, ARAF, NFKB1, GNB1, RAN, MAPK7, MTOR, PPP2R1A, TGFB3, PPP2R5D, PSEN1, CDK4, NCK1, PPARA, TP53BP1, PTGES3, PSMD13, BRAF, CDH1, NFATC1, XIAP, TXN, IQGAP1, ARRB1, AP3B1, ALB, GAK, MAPK11, ACTN1, IDE, PSMD11, PSMB10, RAP1A, PRKCQ, VEGFA, FGF2, IRF3, EIF2AK2, IL3, SMAD3, IL1A, PPP2R5A, IRF6, CTNNA1, CCNB1, TGFB1, BMP2, PIK3CA, CHUK, SHC1, CYFIP1, ITGB3, HFE, AKT1, CSNK2A2, MAPK10, JUN, RBX1, PDGFRA, PSMD4, SRF, SNCA, MMP9, PSMA1, RAC1, RAC3, PTGS2, DYNC1I2, PPP5C, GAPDH, ACTR3, ESR1, TFF1, PSMD5, SOX9, PPARGC1A, HGS, IGFBP7, PSMB5, ITGB4, HMGB1, GATA3, RARA, PPP1CA, HSP90B1, FOSL1, UBE2D1, EGF, PRKAR2A, CSNK1E, BDNF, MEN1, JAK1, PPP2R5B, EDN1, AGO4, ARID1A, TNF, CD40LG, CD2AP, TNRC6A, PRKAR2B, HIF1A, TCF3, STAT5B, NEDD4L, VAMP2, SOD1, NF1, LAT, TEK, PXN, GNAO1, PML, IFNB1, CANT1, YWHAZ, VCP, YY1, PSMC5, AJUBA, TGOLN2, JUP, KPNB1, DYNC1H1, PLK1, APOB, MAPK9, MAP2K4, ERLIN2, DNM2, BMP4, DUSP1, MMP1, MOV10, BCL2, MYC, MAP3K3, CREBBP, GNAZ, WNT5A, PTPA, FGA, KAT2B, ITGA2B, PPARG, RPS6KB2, SMURF1, TNFRSF1A, CDK1, PPP2R1B, HDAC1, GATA4, PRKDC, DNM1, PTK2, NOTCH1, NFATC2, IL13, ESR2, RALA, CASP9, DSN1, IL6R, PAPSS1, THRB, CBFB, PRKCE, CDK6, BCL2L1, TGFBR2, ADAM10, A1BG, CEBPA, PRKCG, PTEN, PAFAH1B1, PSMB9, HSP90AA1, TF, FOXO1, THBS1, CCT4, MMP3, AR, RHOA, CTBP1, FOXO3, XPO1, EPO, MAPK14, ERBB4, FGG, IGF2, ATG7, HSPA9, TNRC6B, FADD, DYNLL1, YWHAE, PDGFRB, CASP7, STAM, SEM1, CD36, ZYX, BCAR1, SMURF2, PRKCI, RUNX3, TFRC, FKBP4, RANGAP1, CXCL8, CRK, PIK3R3, CD3G, PSMC3, APP, CDC25C, PPP2CB, FKBP1A, FASLG, NPM1, HIP1R, MDM2, HSPB1, PPP2CA, GNAI1, PSMD12, HSPA1L, LAMTOR2, PAK2, TERT, PSMA7, TUBB4B, HRAS, PSMB6, RACK1, MAPKAPK3, AXIN1, PSMC1, PICALM, PIK3CB, CDC37, IRAK1, UBE2D3, PSMC2, HSP90AB1, UBB, INS, ADAM17, RAP1B, BID, RANBP9, PTK6, IL4, FAS, FLNA, UBR4, APC, CDK5, IL2RG, HDAC3, NCOA1, CRTC2, MAPT, CD44, LCK, PPP2R5C, TRAF3, PKM, VDAC1, CSF2RA, PPP3CA, MEF2D, EPHA2, CRKL, APOA5, IL4R, LRRK2, BAD, PRKAR1A, KITLG, PIK3R1, ATF2, PIK3CD, CAV1, ITGAV, ITGB2, PSMB7, AURKA, IL6, CDH2, LPL, ITGAM, CTSD, TLR2, PSMD8, COL1A1, VAV1, ESRP1, YWHAQ, HTT, KLF4, PRKCD, RPS6KA3, SMARCA4, PSMD3, LEP, PRKACG, TBX21, STAT5A, QKI, EIF4E, MED1, IL10, VAMP7, NKX2-5, RAC2, CFTR, CSK, HSF1, DVL2, MITF, IL2RB, NGFR, MAPK12, JAK3, AP2M1
Column: Table_1.xlsx-Table_S5-Gene
Caption: Click here for additional data file

Genes (5): C2, C6, C4A, C3, C5
Column: Table_1.xlsx-Table_S5-Cluster
Caption: Click here for additional data file

Paper: PMC8983833
